Paper: PMC4713867
Source: Rummagene, which extracts columns of genes from supplementary tables. Genes are given as human symbols even where the study used another organism, and not in the table's order.

Column: mmc2.xlsx-Assays-Unnamed_2
Caption: fewer and no evidence of cross-reactivity in our cell model of interest (Figure 1B; **Table S1**)  Table S1. Detailed List of RNA and Protein Targets Analyzed and Their Corresponding Assays and Functional Annotation, Related to Figure 1
Genes (131): IGFBP2, TP53, SNAI1, BCL2L1, SOX21, MIF, IKBKG, MYC, LRP6, AURKB, NOTCH2, IGF1R, HSPB1, CDKN1A, FN1, CDCP1, NCAM1, BMPR1A, MAPK8, PDGFRB, EIF4B, CDKN1B, TAB1, LEF1, GLI3, BMI1, GPNMB, EGFR, ID1, MKI67, CDKN2C, GFAP, SMAD1, GALC, NDP, MTOR, SMAD4, L1CAM, NOTCH1, TUBB3, CCND1, DCC, E2F4, BMP4, SMURF1, SOD2, EP300, CCNE1, MSL1, CTNNB1, PTCH1, SOX9, HMOX1, PLAU, FOXM1, JAG1, VIM, BMPR2, ID3, TWSG1, CNTNAP1, FADD, BAX, DKK1, PMP2, BMP2, MGMT, ID2, NEDD4, NES, ID4, TRADD, BCL2, CCNA2, F2R, BIRC5, CDKN2A, BMPR1B, CHI3L1, ITGA1, SERPINE1, MET, IGFBP3, CASP8, NFASC, MAP3K7, TNFRSF1A, EPHA2, NPM1, FZD4, DLL1, NCOR1, AXIN2, GDNF, IL6R, CAV1, APC, GLI2, CASC3, SOX2, GPX1, TGFB2, HGF, EGF, CDK5RAP1, TGFB1, AXIN1, XIAP, TNC, SOD1, FAS, SKI, MELK, TNFRSF10B, HDAC4, PXN, SMAD5, PROM1, THY1, GSK3B, ERBB2, VEGFA, MAP1A, SMAD9, DVL1, CHRD, PLCG1, FGF2, FLT3LG, SMAD6, PRKAA1
